Paper: PMC6062610
Source: Rummagene, which extracts columns of genes from supplementary tables. Genes are given as human symbols even where the study used another organism, and not in the table's order.

Column: 41598_2018_29614_MOESM2_ESM.xls-preNL_unique_proteins_LFQ-Symbol
Caption: Supplement table S2
Genes (290): BCAM, MYO1A, SGSM3, ACTG2, ALDOC, TUBB3, GYG1, KITLG, RAP1B, PPFIA3, RPS15A, ERBB4, AFP, ATIC, NAALADL1, ABHD16A, ASAP1, CDHR1, CDC27, PTH2, RPS9, NRCAM, AMD1, NRAS, BSN, SH3KBP1, STK10, RSRC1, CS, RPL23, HAUS1, BAG6, SLC12A7, DPYS, PLB1, PGD, INTS11, VCP, UNC13D, DDX39A, RPS3, VPS52, RPLP1, PHACTR2, SLC8A1, SLC10A2, MET, MBL2, RPL30, NEK8, RPL27, GLUD1, MTOR, ABCB7, MYH9, DNASE1, ADAR, EEF2, TEX14, ATP1A2, ATP1A1, EIF5B, FABP6, PTPRQ, UQCRFS1, HNRNPA1, ABCF1, PCSK5, ROCK1, PLEKHG5, PLCB4, PURB, DDX21, RPL10, YWHAG, PCYT1A, MYO1C, PCDH8, MYO5B, FER, P4HB, SPICE1, ATL1, ROBO1, EIF4A2, CCNB1, PFKFB4, ARF3, ACAA2, TPR, RNASEH2A, PRPS2, ABCB11, C5, PPP1CA, GOLGA4, DHX40, PSMB3, H2AZ1, PGAM1, CLCN7, NDUFS1, FICD, GPRASP3, XAB2, SACM1L, KCNAB1, RHOA, ITPR2, ATP2A3, HSPA1L, KRAS, COPG1, CLTC, FBXO3, TUBA4A, RPS11, RFX2, ACADM, METAP2, NDUFV3, LGALS3BP, SLC12A4, SLC25A5, SECISBP2, CYP3A7, SYCP3, AKAP14, KIF27, TGM1, ARF1, TUBA8, ACO2, ANXA3, ACAP2, TAF1A, ACADVL, STRN, ENPP2, ATP2B3, ATP5F1B, TANC1, UBE2D2, MYH7, RPL12, DYNLL2, ADAM7, DDX39B, DLST, RPAP1, ATP5MC2, ATP6V1B2, RB1, RPS25, MICALL1, RAB26, MYH3, FASTKD4, LHCGR, ALOX5, LMNA, TRPM1, HSPA2, ARF5, KPNA5, CTTNBP2, ZHX3, IDH3A, RIDA, DNAH1, DAB1, ECHS1, HSPD1, CEP55, TBC1D14, UBE2D1, OAS3, CA8, ATP6V1E1, ACE2, NRP2, RPS5, SLK, RIPK3, BKGD, HEATR6, KYAT3, MTDH, CACNA1G, CYP4F8, CAPRIN1, EIF4A3, ALDH1A2, ABCC1, PHACTR3, DUOX2, PMPCB, ATP2B2, FMR1, NPM1, PHF20L1, RPS14, KAZN, ZFYVE26, CTDSPL2, ATP5MC1, BNIP1, SREBF2, DNA2, NUP54, CHD8, ZNF148, MYH4, ALDH1L1, ATP5MF-PTCD1, RAP1A, P3H4, GNA11, ANGPT1, ALDH1B1, UBE2D3, MPC2, MTR, PPP2R2B, NCKAP1, ROS1, PCOLCE, SLC7A2, TENT5B, STRBP, MYO1B, RAB10, FMO1, NOL10, PCCA, ATP2A1, HK1, COTL1, FAH, CELSR3, ARF4, HDGFL3, FMO2, COLEC12, RIC8A, PLXNB3, RPLP0, AOC1, SLC4A5, ATP12A, COL5A1, SLC38A3, SEPTIN7, NOS1, GMEB2, PHGDH, GRIK3, TPP2, HDGFL2, DPYD, MICALL2, ALDH6A1, ATP2B4, ALDH1A1, SPTBN2, ARHGAP35, HMMR, C2orf81, PC, NSF, ATP2A2, INPPL1, PPP2R2D, RPS18, OTOF, NDEL1, PAICS, PITPNM1, AR, OXCT1, GLB1L3, VAX1, HIF1A, EHHADH, BLOC1S5, SPON1, FSIP1, SFMBT1, ESRP2, TNR

Column: 41598_2018_29614_MOESM2_ESM.xls-postNL_unique_proteins_LFQ-Symbol
Caption: Supplement table S2
Genes (231): CACNA1I, DCN, JAM3, SPATA21, PSMB1, VIM, AP5M1, DHTKD1, PTPRC, SLC3A1, TSNAX, GUCY2D, MARK3, ADCY10, LCA5, PADI3, MPDZ, CORIN, COL11A1, POLR1B, SHOC2, ACTA1, DOCK9, ALG6, TOR1AIP1, ENO2, TUBB2B, ALDH3A1, H2AC6, PDIA4, BARHL1, FHL1, ARHGEF6, RXFP1, S100A8, FDPS, SLIT3, SOBP, DCTN1, ABCC5, GPHN, H2AC25, GRIK5, FANCD2, KCNMA1, CYTH3, EGF, UGT1A6, ACTA2, EIF3B, C19orf44, ZFR, CHGA, GFM1, LIMK2, ZC3HAV1, NR3C2, AP4M1, IGFBP6, MAST1, SCN1A, PLAU, CAPN6, MAN2C1, ABCC12, PYGL, NUP50, ASS1, MMEL1, RYR1, LRRC8D, CTSS, FSTL1, SORBS2, RFLNB, PYROXD2, ARNT, KCNH5, ECH1, PEX5L, PSMC2, GNA13, PPP5C, PHACTR1, COBL, PARD3, PPP4C, SRGAP2, PSMB2, CDK12, PIGR, DNM1, CACNA1B, SND1, CHID1, PNP, S100A9, GOLIM4, FABP3, GPD2, NCOA2, EXOC3, MARK2, PIP, RAI14, GHR, KIF1C, CZIB, ARFGAP3, ACACA, FILIP1, MYRIP, RAB4B, ACSF2, AADAT, TAGLN2, EXOC6, MEIOB, CASQ2, SELL, IGSF10, PRELP, ZFYVE27, PTPRS, KIF22, PAK3, ADH1C, CSNK1A1, EPCAM, USP19, MME, DNAH7, NF1, KHSRP, TBX3, BCL10, STEAP4, P2RX5, PTBP2, APOD, GPR158, MAP1B, CHST15, KCNA3, RASA2, SCNN1A, ABHD14B, TPT1, GOT1, TDRD9, SEC14L2, BRCA1, TSPOAP1, FUCA1, HSD3B2, DNM3, TIMM44, PER2, CDC5L, MADD, ABCB8, GAPDHS, MAGEE1, PAH, FAM151A, CAMKK2, AARS1, ADNP, PDE2A, PARK7, FMO5, CASR, CAMKK1, POU3F4, TUFM, APC, DES, PDS5B, CHRNA4, ALDH9A1, PPP2R2C, LAP3, P4HA3, AMZ2, NR1I2, NID2, ZNF354C, CBLB, EIF2S1, UNC5C, DRP2, SLC39A8, SERPINA11, CTHRC1, ITPR3, CLSTN3, GRID2, NSA2, H2AJ, CROT, GPD1, PDS5A, BHMT2, DDT, RGS9, AJUBA, TRIM17, ASIC5, RASGRF1, H2BC1, HIPK1, OBSL1, DNASE2, MARK1, PRDX4, RUVBL1, PRIM2, ERICH2, SMO, ANO7, WBP11, NT5C3B, CCKAR, SORD, CD5, MAGI2, ADARB2, SLC36A2, C1QBP, MYBPC3, GDF15

Column: 41598_2018_29614_MOESM2_ESM.xls-common_proteins_LFQ-Symbol
Caption: Supplement table S2
Genes (293): CADPS, NEFH, CDH17, CRP, AMY2B, XDH, UBA1, CAP1, CSRP1, APOA1, ITIH3, XIRP2, C3, HABP2, GLO1, DYNC2H1, GSTA5, CSF1R, PLEC, APOC4, TRPV1, EPB41L1, THBS4, LGALS1, C1QC, ATRN, SEPTIN9, YBX1, ANXA6, COL1A2, GTF3C1, AZGP1, CLU, SELENOP, CD44, ALDOA, B2M, RIMS1, ENO1, PFN1, ECM1, KNG1, EFEMP1, COL1A1, HEPH, SCAP, YWHAH, TFRC, ACTN1, SMAD5, PYGM, APOB, HP, HSPA5, TUBB2A, FTH1, ANXA1, ENO3, AGT, FABP4, SPARCL1, AMBP, USP42, GRIN2D, CFL1, LDHB, HSPA9, TTR, CA2, TUBB4B, SPHKAP, AK1, CMKLR1, SERPINA10, CP, C1QA, MDH1, C4BPA, YWHAQ, PGAM2, MYO1E, FOXC2, GCC2, PRDX1, NUF2, IGFBP4, BRCA2, F10, MFAP3, CTH, PRDX6, BHMT, CTSB, CATSPER2, TCN2, CLIP2, EDF1, PYGB, DBI, RNASE4, IQSEC3, ITSN1, AKR1B1, UBC, IGFBP3, RGN, APOH, CACNA1E, PLG, FGA, PROC, MFAP3L, PGK1, STAG3, PRPH, IGFBP5, SELENBP1, ACTN4, CKM, ZNF518A, TUBA1A, PRSS2, RPS27A, NUCLEOLIN, C9, SI, DNM2, TAGLN, MYO9B, FGB, LCAT, ATP2B1, MB, PRSS12, FABP1, MTHFD1, RBP4, F12, DYNC1H1, F9, YWHAZ, ATP7B, ACTG1, RMDN3, PEPD, PPP2R1B, GRM8, GPLD1, MINPP1, VCAM1, PON1, GFAP, SBNO1, RALGAPA2, FETUB, MMP2, EHD2, GAPDH, KIF15, CA3, GC, SLC25A38, MCF2L, FGG, AFM, AFDN, LALBA, IDH1, SOD1, CKB, EXOC4, TKT, WDR7, GPX3, SERPINA1, RBMXL1, C4BPB, PVALB, SOD3, TF, ALB, CAT, C6, CDON, A2M, CFI, HIVEP2, PKM, GSTM5, APOE, PEBP1, RNF181, BTD, IFT172, REG3A, PRRC2A, PRDX2, HMBS, IGF1, JUP, IL1RAP, CDH1, C1S, SERPING1, RAN, FAT3, S100A6, PROS1, APOA4, ANGEL1, SPTAN1, SERPINA6, HSPA8, GSN, CPQ, GSTM1, ARHGDIA, AHCY, CFD, FN1, SERPINA3, GSTA1, COL3A1, IGFALS, FASN, PPIA, KLKB1, UGT1A1, F2, REG3G, HINT1, IRS1, C8B, RYR2, PSAP, GRN, APOM, MYO9A, CA1, CST3, YWHAE, SEMA6C, GDA, ABCB9, SMAD1, HNRNPK, MYH10, MSN, CPB2, NME1, AHSG, EEF1A1, TDRD7, PSMA6, PGM1, APCS, GPI, HSP90AA1, MIF, MASP2, AGER, CES1, LUM, HBB, PPIG, ROCK2, PSMA4, HSP90AB1, TEKT4, ARG1, ORM1, LYZ, APOA2, ACTB, TXN, F13A1, FTL, NME2, TUBB, VCL, SERPIND1, ANXA2, HPX, ALDOB, VCPIP1, KAT6A, CELA2A, RHOV, MMP7, UBR4, CPN1, ATP5F1A, C1QB

Column: 41598_2018_29614_MOESM2_ESM.xls-pathways_comparison_LFQ-ACUTE_PHASE_RESPONSE
Caption: Supplement table S2
Genes (41): APOA1, FTL, SERPINA1, TTR, ALB, C9, RBP4, SERPING1, FGA, AMBP, APOA2, HNRNPK, F2, FGB, C4BPA, MTOR, ORM1, SERPIND1, AHSG, KLKB1, FGG, FN1, A2M, HPX, TF, IL1RAP, SERPINA3, ITIH3, C3, C4BPB, MBL2, CP, CRP, HP, NRAS, KRAS, C1S, PLG, APOH, APCS, AGT

Column: 41598_2018_29614_MOESM2_ESM.xls-TMT_heat_map_GO_annotations-Molecular_functions_and_cellular_locations_of_proteins_quantified_by_TMT_proteomics_shown_in_the_TMT_heat_map_Figure_1
Caption: Supplement table S2
Genes (367): VAPA, AOC1, TDRD9, F2, SOD1, HSD17B4, PRDX5, AK1, DCLRE1C, SENP7, CFD, LDHB, JPT1, KIF5A, AGT, FAM3C, CALR, PYGM, VCAM1, PCNA, XYLT2, GPX3, TAT, F13A1, ZFTRAF1, AMY2B, THBS4, PON1, IGFBP6, APOM, PSMA5, SERPINB10, SERPING1, APP, TNNI2, MUCL3, NF1, TXN, NUTF2, APOA4, PTPRC, PTGES3, HSPA9, GPI, HSPE1, SLC12A4, CALU, ITIH3, SERPINA1, LOXL2, CRIP1, YWHAG, C4orf36, SPARC, TRPM1, ACYP2, ENO2, SELENOP, H2AC25, TTR, CKB, PDLIM3, ENPP1, UBA1, IQSEC3, CADPS, TPT1, PGD, CFI, APOH, SHBG, GSTA1, C1orf116, CSAD, XPO1, MAPK6, CATSPER2, ROBO1, HABP2, HSPA2, F9, CLEC11A, RIDA, OSTF1, CAPN2, IGFBP2, PLG, YWHAQ, FETUB, SPARCL1, CSRP3, PTN, NUCLEOLIN, MB, SERPINA10, QDPR, PDGFRL, HSP90B1, KCNQ1, GOT2, CA2, SERPINA6, KRT5, AGRN, PROS1, YWHAH, FGL1, IGFALS, H2AC6, PEPD, CFTR, YWHAZ, DDT, APOC4, MMP2, PFDN2, ECM1, NEFL, ENPP2, AKR1B1, PCSK5, EEF1A1, CST3, PRRC1, ENO3, IFI30, SERPINA3, SELL, PGAM1, APOA2, RNASE1, LTA4H, PHLPP1, S100A11, SLC27A2, NME2, CHST7, CDH1, YWHAE, FABP1, BLMH, ANXA3, MYL1, GGT5, DPP4, LYZ, S100A6, DMBT1, COMP, ACTN4, PSMA1, GLS, KRT14, ANXA1, YWHAB, MYL3, GOT1, SGSM3, APOF, RBP4, APCS, PCSK9, WDR1, PDLIM5, PPFIA3, MAP3K1, BAG5, PARG, AMHR2, PGAM2, FABP3, F12, CPN1, PSMB10, GSN, COL1A1, C3, SERPINB1, PRKAR1A, EHD2, PIGR, MYLK2, C1QA, NCAM1, PVALB, OLFML3, MINPP1, LGALS3BP, GSTM5, VWA1, CTH, CLIC1, SERPIND1, C1QC, AKR1A1, HSPA8, TMPRSS9, DNMT1, COL1A2, CGREF1, JUP, C1RL, NUCB1, PGK1, IFT81, PSMA2, CD48, PTPRF, P4HB, PFN1, FBLN5, SPON2, MAP2, PSAP, COTL1, TOR3A, CNBP, PEBP1, LCAT, EPCAM, MYL11, PRKACA, F7, CSF1R, FDFT1, SDC4, PARK7, EIF3H, TCN2, KRT1, CAT, HEPH, GSTM2, CORO1A, RBMX, KNG1, GAPDH, PCP4, HIPK1, SIRT5, FGG, GPLD1, PSMA6, GPD1, SPP2, APOD, OIT3, ACTB, DCN, SYT3, TPPP3, SUMO2, EEF1A2, YLPM1, ATP6AP1, FABP5, GDA, NUP93, TRHDE, CYCS, CCDC22, CMAS, APOA1, GNAS, CP, ESAM, ITM2B, ALDH5A1, APOB, CDH17, APOA5, PFKM, APOE, LTBP2, AMPD3, VIM, WARS1, PRDX6, CTSD, GOSR2, PDIA3, LUM, MDH1, PGM1, CFL1, EPS8, INSL3, PKM, FHL1, ECSIT, MRPS7, C5, TSKU, C1S, NUP88, ALDOC, CAPG, COL5A1, CTSC, SEMA3A, DBI, MICALL2, REG3A, SDC1, ACTG1, MMP12, PLCB4, DCHS1, DPP3, RAB6A, IL33R, HSP90AA1, FBP1, CLU, PRDX2, SVEP1, MYO9A, NPM1, TM7SF3, HSPA5, PPIA, FN1, VCP, CNN1, RIPK3, MASP2, ALDOA, TTC5, ADH7, CBR1, ALPI, UTS2R, CA1, C4BPB, SCPEP1, NID1, VCL, AMBP, ZNF260, BGN, SFTPD, PDIA4, RGN, HSP90AB1, C4BPA, CDV3, NUCB2, PROC, CKM, C8B, STIP1, MDH2, PSMB7, CLTC, PFKFB2, KRT8, ENO1, LAP3, F10, SPON1, CMBL, GAL, RBMXL1, USO1, DLD, NENF, C1QB
